Gene lists read by software from the paper's tables and supplementary files (Rummagene). Names were converted to human gene symbols, whatever the organism studied; row order is not kept.

Genes (62): KAT6A, RAD51D, POLE, FANCM, APC, RECQL4, FANCA, RET, VHL, FANCC, CDKN2A, FH, POLD1, IFIH1, OCA2, PTPN11, TP53, FANCI, BARD1, TRPM1, BRCA2, SLX4, ERCC5, WRN, EXO1, ERCC3, PMS2, RAD51C, POT1, BRIP1, NF1, PALB2, TYRP1, CHEK2, MSH2, XPA, MLH1, BRCA1, PTCH2, MEN1, MUTYH, ATM, NBN, GSTM3, SLC45A2, KIT, BMPR1A, TYR, STK11, PTEN, PTCH1, FANCL, NFKBIE, FLCN, CDH1, SDHC, AIP, BLM, TSC2, MSH6, SDHB, NTHL1
Column: 41431_2021_Article_1013.nxml--Gene
Caption: the 385 individuals (current cohort) with 430 unique P/LP variants in 63 CSGs, a BRCA**1**  Frequency of involvement of individual cancer susceptibility genes (CSGs) in MINAS cases for historical subgroup (as described in Whitworth et al. [12]) and recent subgroup and all MINAS reportsBRCA1BRCA2CHEK2ATMMEN1MLH1FANCMMSH2PALB2APCBLMaRETFANCAaPMS2TP53NBNFLCNMSH6NF1XPAaPTENBARD1CDKN2AERCC3aFANCCaMUTYHRAD51CRAD51DRECQL4aSDHBSDHCTYRP1AIPBMPR1ABRIP1CDH1ERCC5aEXO1FANCIFANCLFHFLT3/ITDGSTM3IFIH1KAT6AKITNFKBIENTHL1OCA2POLD1POLEPOT1PTCH1PTCH2PTPN11SLC45A2SLX4STK11TRPM1TSC2TYRVHLWRN

Paper: PMC8904543
